Paper: PMC4768411
Source: Rummagene, which extracts columns of genes from supplementary tables. Genes are given as human symbols even where the study used another organism, and not in the table's order.

Column: 12859_2016_937_MOESM9_ESM.xlsx-RtPCR_data-Table_3_RtPCR_data_This_table_shows_the_RtPCR_data_for_a_subset_of_the_genes_that_are_identified_in_our_analysis
Genes (11): ESR1, COL4A3, COL4A2, LEPR, COL1A2, COL4A1, COL4A6, PTGS2, COL2A1, COL1A1, COL4A5
